Paper: PMC11974094
Gene lists read by software from the paper's tables and supplementary files (Rummagene). Names were converted to human gene symbols, whatever the organism studied; row order is not kept.

Column: 13018_2025_Article_5634.nxml-Table_3-aa_VS_bb
Genes (16): COL28A1, CPLX3, CTAG2, FGF16, FREM2, FRMPD3, GCOM1, HOXC12, LGI1, LMO1, LYPD2, MC4R, NUTM2B, SFRP5, TSPAN8, TTR

Column: 13018_2025_Article_5634.nxml-Table_3-A_VS_aa
Genes (19): CA9, CCL20, CXCL5, DMBT1, GPR142, GSTM1, H1-3, IL11, KCNF1, LILRB3, LOC105378148, MMP10, MMP3, NME2, PRG4, SPINK1, TCAF2, WNT2, XKR9

Column: 13018_2025_Article_5634.nxml-Table_3-A_VS_B
Genes (18): ASPHD1, B3GNT3, C5orf46, COL5A1, DCSTAMP, GFAP, HLA-DRB1, HLA-DRB5, IHH, MARCHF4, MMP12, MMP7, MS4A6E, NOTUM, NRK, POSTN, SPOCD1, TREM2

Column: 13018_2025_Article_5634.nxml-Table_3-B_VS_bb
Genes (15): CCDC187, DNTT, FFAR1, GSTM1, H1-3, HLA-DMA, LEFTY1, LILRA4, LILRB3, OVCH1, SLC32A1, SLC7A3, TFAP2C, TMEM72, VPREB1

Column: 13018_2025_Article_5634.nxml-Table_3-Unnamed_4
Genes (20): CAMK2A, CCL20, CCL7, CGB5, CXCL5, DAW1, GSTM1, HLA-DRB1, HLA-DRB5, IL11, MARCHF4, MMP7, MPP4, MS4A6E, SACK1A, SBSN, SDS, SLC6A19, SYT13, WNT2

Column: 13018_2025_Article_5634.nxml-Table_3-Unnamed_6
Genes (18): DAW1, EREG, FAM81B, FFAR1, FOXA1, GJB6, GSTM1, H1-4, H2BC13, H3C11, KRT25, NIPAL4, OR2L2, SAXO5, SERPINB2, SLC6A19, SLC7A3, ZAR1

Column: 13018_2025_Article_5634.nxml-Table_3-Unnamed_7
Genes (18): B3GNT3, CDH12, CFB, ENTREP2, EPHA5, EPHA7, FAM163B, FAM43B, FRMD7, GFAP, HAPLN1, MEPE, MMP13, OPCML, PLA2G2A, PRSS35, SCRG1, SLITRK6
